Paper: PMC3196783
Source: Rummagene, which extracts columns of genes from supplementary tables. Genes are given as human symbols even where the study used another organism, and not in the table's order.

Column: v1.xml-Table_2-Gene_name
Genes (7): ALG9, CYP11A1, CYP17A1, GAPDH, RPL13A, STS, SULT2B1
